Paper: PMC9035667
Source: Rummagene, which extracts columns of genes from supplementary tables. Genes are given as human symbols even where the study used another organism, and not in the table's order.

Column: Table_1.xlsx-Table_S5-Supplementary_Table_5_Prognostic_analysis_of_146_pyroptosis_phenotype-related_genes_using_a_univariate_Cox_regression_model
Caption: and GSE169455 cohorts. All public MIBC data integrated in this study are documented in **Supplementary Table 1**  Click here for additional data file
Genes (148): APOL3, FBXO6, TLR3, PSME1, ADGRG5, DTX3L, UBE2L6, CTSS, FXYD3, HLA-C, APOBEC3D, BICDL2, STAT2, RTP4, UGT1A10, IFI44L, S100P, IFI35, BST2, MUC20, CYP4F12, FOXQ1, KLHDC7B, HLA-B, CMPK2, TNFSF10, IFI44, CFB, HLA-A, APOL6, TMEM40, LAMP3, TAPBPL, CLCA4, BTN3A3, GBP4, CARD6, IFIT3, HERC6, PSMB10, PRR9, CCL22, NCAPH2, EPSTI1, GLUL, FOXA1, REC8, OAS2, BTN3A1, CIMAP1B, GSDMB, AGR2, NLRC5, CXCR6, APOL2, RAPGEFL1, RNF213, B3GNT3, PEG10, ZNF683, GBP1, TRIM69, PARP12, SOX21, XAF1, NMI, HSH2D, MX2, HLA-DMA, LGALS9, TAP2, CASP1, MECOM, OASL, ELF3, TAP1, PSMB9, BATF2, HLA-DRB5, PSMB8, UBA7, CGREF1, CD74, KLRB1, EPS8L1, APOBEC3G, MX1, TNFRSF14, DDX60, KRT13, HLA-F, KIR2DL4, SERPINB3, CXCL11, GZMB, KLF5, PARP14, HLA-G, TAPBP, OAS3, CXCL10, HFE, KRT19, DIRAS1, TRIM22, TMC4, OAS1, BTN3A2, SYT7, CD96, DHX58, CLCA2, APOL1, AIM2, B2M, PLAAT4, CBR3, IDO1, IGFBP3, STAT1, TMEM140, CIITA, SMTNL1, SLFN5, INPP1, PML, TJP3, CFH, CD7, EXOC3L4, HLA-DRA, PARP9, ISG15, IL7, SAMD9L, IRF1, IFI27, GCH1, OR2I1, UBD, ZNFX1, SAMD9, GPX2, SYT8, HLA-E, PSME2, ETV7, CASP10

Column: Table_1.xlsx-Table_S7-Unnamed_1
Caption: and GSE169455 cohorts. All public MIBC data integrated in this study are documented in **Supplementary Table 1**  Click here for additional data file
Genes (41): CHD1, FLT1, FCGR3A, FCGR3B, C1QC, SH2B3, FCGR2C, VEGFA, C1R, BCL2, PDCD1, KIT, TYMS, CSF1R, MAP4, CD274, TUBB, EGFR, C1S, MPG, TF, C1QA, FCGR2B, FCGR2A, BRAF, TUBD1, NOLC1, ATOX1, ERBB4, RAF1, TUBE1, LGALS9, C1QB, FLT3, ERBB2, MAP2, TUBB1, FLT4, FCGR1A, TUBG1, CMPK1
